Paper: PMC11150407 (part 12 of 37)
Gene lists read by software from the paper's tables and supplementary files (Rummagene). Names were converted to human gene symbols, whatever the organism studied; row order is not kept.

Column: 41467_2024_48953_MOESM6_ESM.xlsx-Table_S3-4-Unnamed_10
Genes (245): ABCA6, ACACA, ACAT1, ACAT2, ACER2, ACSL5, ACTN1, ADCY1, ADCY10, ADCY4, ADCY5, AGTR1, AKR1A1, AKT3, ALDH1A3, ALDH3A2, ALDH7A1, ALDOB, ALDOC, APC, ARAF, ASNS, ATF2, ATG13, ATP1B1, ATP1B2, ATP1B3, ATP1B4, ATP2B1, ATP6V0D2, B3GNT4, B3GNT6, B4GALT3, BAX, BMP8A, BRAF, BUB1B, BUB1B-PAK6, CA3, CACNA2D2, CALM1, CALM2, CALM3, CALML6, CAMK4, CCL20, CD209, CD28, CD40, CDK2, CDK4, CDK5, CDO1, CH25H, CHRNA6, CNTN1, COASY, COL1A1, COL9A2, COQ7, COX7B2, CPEB2, CPT1C, CREB1, CS, CSF3R, CYP1A1, CYP1A2, CYP27B1, CYP2C9, DAO, DGKG, DLD, DPM2, DYNC1LI2, EREG, ERN1, FBXO2, FCGR2B, FOXP3, GABBR1, GABRA4, GABRA6, GADD45G, GALNS, GCK, GLYAT, GNMT, GPT, GSTA5, GSTM1, GSTZ1, GTF2H1, GTF2H2, GUCY2F, GXYLT1, H4C1, H4C2, H4C8, HADHA, HADHB, HIPK2, HLA-E, HMBS, HMGCLL1, HNF1A, HNRNPM, HOMER1, HPSE2, HSPA1A, HSPA1B, HSPA2, IDUA, IGH, IGLL1, IL1B, IL2, IL9, IMMP1L, ITGA2, KAT2A, KCNJ9, KCNK2, KIF7, LAMB2, LEF1, LEP, LMBRD1, LRP6, MAFA, MAPK10, MAPK11, MAPK12, MAPK13, MAPK14, MAPK15, MARCO, MGLL, MPST, MT1A, MTHFS, MYL2, MYL7, NCBP1, NDUFB10, NEIL3, NEU4, NFKBIA, NFS1, NME6, NNMT, NRAS, NSMAF, OR8U3, ORAI1, OSCAR, PAH, PAPSS2, PDE3A, PDE6G, PDYN, PEX3, PFKM, PFN2, PGM2L1, PGP, PI4K2A, PIGM, PIK3CA, PIK3CB, PIKFYVE, PINK1, PLA2G2A, PLA2G2D, PLA2G4C, PLOD1, POLM, POLR3A, POLR3E, POMGNT2, PPP1CA, PPP1CB, PPP1R3C, PREP, PRKAB2, PROS1, PRSS1, PSMA2, PTGES3, PTPRF, RAD51C, RAF1, RALA, RALB, RBCK1, RBX1, RELA, RNASEH1, RPA3, RPIA, RPL36A-HNRNPH2, RPP25L, RRAGC, RUNX2, SCD, SDHA, SEC61G, SEMA4C, SIK1, SLC39A14, SLC7A5, SLC7A7, SLX1A, SMARCA4, SNAP25, SOAT1, SOS2, SST, STIM2, STX1B, TARS2, TGFBR2, TH, TICAM1, TLN2, TLR4, TNFSF9, TOLLIP, TOMM40L, TP53, TPM4, TUBA4A, TUBA8, UGDH, ULK1, UQCR10, UQCRC1, UQCRC2, VAV2, VCAM1, VEGFA, WDR75, WNT16, XRN2, ZFYVE9

Column: 41467_2024_48953_MOESM6_ESM.xlsx-Table_S3-4-Unnamed_11
Genes (234): AARS1, ABCA7, ABCG5, ACOX3, ACSL4, ACSL5, ACSM4, ACTB, ADAM17, ADCY1, ADCY3, ADCY4, ADCY5, AGTR1, AIPL1, AKR1B10, AKT1, ALDH3A2, ALDH4A1, ALDH5A1, ALDH7A1, ALDOB, ALPL, ALPP, ARPC1A, ARPC5L, ASAH1, ATF2, ATG12, ATP1B1, ATP1B2, ATP1B3, ATP6V1B1, B3GLCT, B3GNT3, BAAT, BAX, BHLHE40, BMP4, BPGM, BRAF, BUB1B-PAK6, C4BPA, CA5A, CACNA2D4, CALM1, CALM2, CALM3, CALML6, CAMK1, CCNG1, CD209, CD4, CD80, CD86, CD8B, CDC16, CDK6, CHMP4B, CLEC4M, CNOT1, COL3A1, COL9A2, COQ6, CPEB1, CPSF3, CREB1, CSF2, CXCL10, CXCL8, CYP1A1, CYP2C8, CYP4X1, DGAT1, DGKE, DGKH, DKK4, DLD, DNM2, DOT1L, DPM3, DPYD, DSG1, DYNC1LI2, EBP, EEF1A1, EEF1A2, ELF5, ELMO1, ENTPD8, EPO, ERN1, EVC, FAN1, FAS, FASN, FER, FOLH1, FXN, FXYD2, G6PC2, GAB1, GABRA6, GABRG1, GALC, GALE, GALNTL6, GCK, GJD2, GLB1, GLS, GPX7, GRIN3B, GSR, GSTA1, GSTA4, GTF2H3, H3-4, H4C2, H4C9, HADHB, HIPK1, HLA-DRA, HLA-F, HMGCR, HNRNPK, HS3ST3A1, HSPA1A, HSPA1B, HTR1D, IAPP, IGH, IL1A, IL1B, IL2, IL4I1, IL6, IL6ST, ITGA3, ITPR1, KCNK2, KCNK3, LAMB1, LRP5, LTB4R2, LYZ, MAPK10, MAPK11, MAPK12, MAPK13, MAPK14, MAPKAPK2, MED13L, MMP3, MMP9, MSH2, MT1B, MTCP1, MTMR1, MTR, MYL2, MYL6, NAGK, NFKBIA, NSFL1C, OR6T1, PFKL, PFN1, PIGH, PIK3CA, PIK3CB, PLA2G4C, PLA2G4D, POLA1, POLE2, POLL, POLR1C, POMGNT1, PPIF, PPP1CB, PPP1R3E, PRCP, PRKAA2, PRKAB1, PSMC4, PSMC5, QPRT, RAD23B, RAD51B, RAF1, RARA, RB1, RELA, RGN, ROCK1, RPA1, SCNN1G, SDHA, SEC61B, SEPHS1, SLC1A1, SLC25A31, SLC51B, SNRPA, SORD, SOS2, SPCS3, STIM1, STXBP1, SUCLG1, TAAR2, TAP2, TECR, TFAM, TGFBR1, TH, TLN1, TNFRSF1A, TNFSF8, TP53, TPM3, TUBA8, UBE2A, UCKL1, UGT1A10, ULK2, UQCR11, UQCRC1, UQCRQ, VAMP4, VAV3, VNN1, WNT5A, ZNF157

Column: 41467_2024_48953_MOESM6_ESM.xlsx-Table_S3-4-Unnamed_12
Genes (230): ABCC9, ACLY, ACO2, ACOX1, ACSBG2, ACSL4, ACSM3, ACTB, ADCY1, ADCY3, ADCY4, ADCY5, ADPRM, ADRB1, AKR1B10, AKT2, AKT3, ALDH1A3, ALDH3A2, ALDH7A1, ALG10B, ALPL, ALYREF, APC, AQP1, ATF2, ATG12, ATP1B1, ATP1B2, ATP6V0D1, ATP6V1B2, ATP6V1E2, ATR, AWAT2, B4GALT4, BAX, BCL2, BMP2, BMP7, BPNT2, BST1, C1QC, C8A, CA6, CACNA2D2, CACNA2D3, CALM1, CALM2, CALM3, CALML3, CAMK4, CARS1, CBLC, CD40, CDA, CDC16, CDK6, CHMP4A, CHRM5, CLEC4E, CNTFR, COL9A1, CREB3L1, CRTC2, CSF1, CSF2, CSF3, CSNK1A1L, CTH, CYLD, CYP39A1, DCT, DDB2, DGKD, DGKG, DGKH, DLD, ELMO2, FAS, FBP1, FN1, FUT4, FZD10, G6PC3, GABRA5, GALNTL5, GCAT, GGA1, GLA, GLB1, GLS2, GLUD1, GNAS, GNG4, GNPDA1, GP6, GPX5, GRIN2C, GRIN2D, GRIN3B, GSTA3, GSTA5, GTF2F1, GTF2H2, GTPBP4, H4C11, H4C3, HADHA, HAL, HIPK4, HLA-DQB1, HLA-DRA, HLA-F, HNRNPK, HSD17B7, HSPA4, HUWE1, HYAL1, IDNK, IFNG, IGH, IL1A, IL1B, IL23A, IL5, LDHAL6A, LEF1, LNPEP, LRP2, MAD2L1, MAPK10, MAPK11, MAPK12, MAPK14, MAPK8IP2, MAPKAPK2, MFNG, MRE11, MSH2, MTAP, MYD88, MYL6, MYL9, NADSYN1, NCF1, NEU1, NFKBIA, NFKBIB, NRAS, NSDHL, NUP93, OR4K13, ORAI1, P4HA1, PC, PER1, PFKL, PFN4, PIGG, PIK3CA, PIK3CB, PKM, PLA2G2A, PLA2G4A, PLA2G4D, PLOD3, PNLIPRP2, POLA2, POLE3, POLR3B, POLR3F, PPIF, PPT2, PRDM9, PRKAB2, PRKN, PSMA3, PSMC5, PTPRB, RAD51, RAF1, RALA, RAPGEF4, RB1, RELA, RETSAT, RFX5, RFX6, RHOG, ROCK1, RPS6, SCD, SCO2, SEMA4D, SFRP4, SGO1, SLAMF1, SLC1A2, SLC24A1, SLC25A31, SLC7A8, SOS2, SRP72, STAM2, STX1A, TAX1BP1, TBPL1, TGFBR1, TNF, TNFRSF1B, TP53, TPM2, TRPV6, TUBAL3, TUBB2B, TYMS, UGDH, UGT1A10, UGT2B4, ULK1, UPB1, UPK3A, VAV3, VIP, VNN2, VTCN1, WT1, XRN1, ZMPSTE24, ZNF398

Column: 41467_2024_48953_MOESM6_ESM.xlsx-Table_S3-4-Unnamed_13
Genes (232): AARS2, ABCA4, ACER1, ACO1, ACOX3, ACP1, ACSBG1, ACSM1, ADCY1, ADCY2, ADCY3, ADCY4, ADH1C, AGT, AGTR1, AKR1D1, ALDH1A3, ALDH3A1, ALDH6A1, ALDH7A1, ALDH9A1, ALDOA, AMDHD1, APC, APEX2, APLN, ARAF, ASS1, ATF2, ATF6B, ATP1A4, ATP1B1, ATP6V0D1, ATP6V1A, B3GNT2, B4GALT1, B4GALT3, BAX, BET1, BHLHE41, BLVRB, C1QB, CA8, CACNA2D1, CALM1, CALM2, CALM3, CALML3, CALML6, CASP8, CD80, CDC16, CDK1, CEL, CENPS, CHRNA7, CLEC4M, CLU, CNOT2, CNTF, COL5A2, COL9A1, COL9A3, COX6C, CP, CPEB4, CREB3L4, CREBBP, CRYL1, CSF2, CYP24A1, CYP27A1, CYP4A11, DCHS2, DES, DGKB, DGKG, DHDDS, DHFR, DNM1, EEF1A1, ELMO3, EREG, FAS, FOXO3, FUT9, FXYD2, FZD10, GABRA4, GALE, GCLC, GGA3, GLS, GNG3, GP9, GPSM1, GPX4, GRHPR, GRIN2C, GSTA2, GSTA4, GTF2F2, GUCA1C, H4C12, H4C3, HAGH, HLA-DPB1, HLA-DQB1, HSPA1B, IL18, IL1A, IL1B, IL23A, IL2RG, IL4, IL6, IL6ST, IRF1, ITGA3, ITPKA, KYAT3, LAMB2, LAP3, LDHAL6B, LEF1, LEP, LRP1, MAPK10, MAPK11, MAPK12, MAPK13, MAPK14, MAPKAPK3, MGAM2, MLH3, MMP14, MOCS1, MTMR2, MYC, MYCN, MYL9, NAGLU, NCF1, NDUFB11, NEU2, NEUROG3, NFKBIA, NFKBIB, NHEJ1, NME1, NRG4, NT5C2, NUMB, OR4K17, ORAI3, PAX8, PC, PDE7B, PDIA4, PEX12, PFN3, PIGT, PIK3CA, PIK3CB, PIK3R1, PIK3R3, PLA2G4A, PLA2G4B, PLCB4, POC1B-GALNT4, POLE2, POLR1D, POLR3C, PPP1R3D, PPP2R5C, PPT1, PRKCZ, PRKG2, PSMC2, PTPN6, PTPRC, RAD52, RAF1, RALB, RAMP3, RAN, RB1, RBMXL3, RELA, REN, RFNG, RFXAP, RGMA, RGN, ROCK2, RPA1, RPL24, RPP25L, RRAGB, SELENOS, SFRP5, SIKE1, SKAP1, SLC1A1, SLC1A3, SLC27A2, SLC9A3, SMO, SOS1, SOS2, SPCS2, SQSTM1, STX1A, SUV39H2, TAP1, TBPL1, TCN2, TECR, TLN2, TLR2, TLR9, TNF, TP53, TRPV6, UBE2B, UGT1A10, ULK1, UQCRC2, VAMP2, VEGFA, WNT5B, ZNF155

Column: 41467_2024_48953_MOESM6_ESM.xlsx-Table_S3-4-Unnamed_14
Genes (241): ABCC6, ACAT1, ACAT2, ACOT2, ACOX2, ACOX3, ACSS3, ADCY10, ADCY2, ADCY3, ADCY4, ADCY5, ADCY9, ADH1B, AGXT, AKT1, ALDH1B1, ALDH3A1, ALDH3B2, ALDH4A1, ALDH9A1, ALDOC, ALK, ALPI, AMACR, APC, APOA1, APOA4, ASAH2, ATF1, ATF2, ATF6B, ATM, ATP6V0D1, ATP6V1D, ATP6V1G1, AVP, B4GALT2, B4GALT5, BAX, BHMT, BLVRA, BRCA1, C4BPB, CA7, CALM2, CALM3, CALML4, CALML6, CASP9, CBLB, CCS, CD40LG, CD81, CD8A, CDK4, CES1, CNOT3, COL1A2, CPEB3, CPEB4, CREB3L2, CRKL, CRY2, CSF1, CTLA4, CXCL10, CXCL12, CYFIP2, CYP1A2, DAO, DCHS1, DDX39B, DGKA, DGKE, DGKG, DLD, DLL1, DNAJB11, DPAGT1, DPYD, EEF1G, EGFR, EPHA2, FAS, FBP2, FCGR2A, FCGR2B, FCGR2C, FOXA3, FTCD, FXYD2, FZD10, GAS1, GGA2, GLA, GLUD1, GLUD2, GNG13, GNG5, GNPDA2, GNRH2, GPX6, GPX7, GRIN1, GSTA1, GSTA3, GTF2H3, GTF2H4, GTF2IRD1, GUCA1B, H4C4, H4C8, HAT1, HCN4, HKDC1, HSD17B6, HTR1E, HTR5A, HYAL2, IGSF5, IL1B, IL21R, IL2RG, IL5, IL6, IMMP2L, INSR, ITGA10, ITGA2, ITPKB, LAMB1, LEF1, LFNG, LRP6, MAD2L2, MAN2C1, MAOB, MAPK10, MAPK11, MAPK12, MAPK13, MAPK14, MGAT5B, MID1, MYL2, MYL9, NDUFB10, NFKBIA, NFKBIB, NLN, NME2, NOD2, NOTCH1, NOTCH3, NRAS, NUDT12, NUP210L, NUPR1, OPRM1, OR4K15, ORAI2, P4HA2, PCCB, PCSK9, PDE7A, PECAM1, PEX2, PFN1, PFN2, PIGS, PIK3CA, PIK3R1, PLA2G4B, PLAAT3, PLCD1, PNLIPRP3, POLD4, POLE3, POLE4, POLR1E, POLR3D, PPID, PPP1CA, PPP1R3C, PPP2R5B, PRDM7, PRKAA1, PRKAA2, PRKG1, PSMC3, PSME4, PVR, RAB11A, RAD51D, RAF1, RAPGEF1, RB1, RBMXL2, RELA, RFX5, ROCK1, RPL23, RRAGA, SCLY, SEMA4G, SERPINE1, SLC1A2, SLC26A7, SLC26A9, SLC7A9, SLC9A3, SLC9A6, SMS, SOAT2, SOS1, SOS2, SQSTM1, ST6GALNAC4, STX16, SUCLA2, TAPBP, TBL1XR1, TBPL2, TCF7, TF, TG, TGFBR2, TLN1, TNF, TP53, TPM2, TUBA3C, TUBAL3, UGT2B4, UGT2B7, UQCRC1, UQCRC2, VEGFA, XRN2, ZNF275

Column: 41467_2024_48953_MOESM6_ESM.xlsx-Table_S3-4-Unnamed_15
Genes (236): ABCA5, ACAT1, ACE2, ACOT1, ACOX2, ACOX3, ACSM2A, ACVR2B, ADCY1, ADCY10, ADCY4, ADCY5, ADCY8, ADCY9, ADH1A, ADI1, ADRB2, AGTR1, AJUBA, AKR1B10, AKT3, ALDH2, ALDH3B1, ALDH7A1, ALDH8A1, ALDH9A1, ALDOB, ALPG, AMOTL1, AP3M2, APEX1, APOA1, ARAF, ARPC1B, ATF6B, ATG12, ATG16L1, ATIC, ATP1A3, ATP6V0C, ATP6V0D1, B4GALT1, B4GAT1, BAX, BCL2, BRCA2, BTK, BUB1B-PAK6, C1QA, CACNA2D1, CACNA2D4, CALM1, CALM2, CALM3, CALML3, CALML4, CALML5, CALML6, CBLB, CCND1, CD209, CD4, CDK1, CDK2, CDK4, CHPF, CLDN3, CNOT4, CNTFR, CPE, CPS1, CREB3L3, CRY1, CTNND1, CYFIP1, CYP2C9, CYP2D7, CYP2R1, DDX39B, DEFB4B, DEGS2, DGKD, DGKE, DKC1, DNAJB12, DNM2, EGFR, ENPP1, EXO1, FABP2, FAS, FCGR2B, FOXA2, FOXO1, FXYD2, FXYD4, G6PC3, GABRG3, GALNT13, GCLC, GLDC, GLUD2, GLUL, GNG12, GNG13, GPI, GPR161, GPX8, GRIN3A, GSK3B, GSS, GSTA1, GSTA2, GTF2H5, H4C5, H4C8, HADHA, HIPK3, HKDC1, HLA-DOB, HLA-DRB4, HPD, HSD17B7, HSP90B1, HSPA1A, HYAL3, IFNG, IL1A, IL1B, IL21R, IL2RG, IL4, IL6, INPP1, IRF3, ITGA10, ITGA11, ITGA2B, ITPR2, KAT6A, KRAS, KYAT3, LALBA, LCAT, LEF1, LMNA, LRP5, MAD2L1, MAN2B2, MAPK10, MAPK12, MMP13, MOCS2, MT1G, MYL2, MYL9, NAPA, NOD1, NOTCH4, NPRL2, NRAS, NT5C1A, NUP98, OR4K14, P4HA3, PAFAH2, PAK1, PAX8, PCCA, PCNA, PEX13, PFKFB1, PFN1, PFN4, PGAP1, PI4KB, PIK3CA, PIK3CB, PIK3R3, PLCD1, PLCD4, PLCE1, PMVK, PNP, POFUT1, POLR3E, POLR3G, PPARG, PPP1CA, PPP1R3F, PRKCG, PSMC3, RAB5A, RAD23A, RAF1, RB1, RBP2, RBX1, RELA, ROCK1, RPA4, RPS7, SEM1, SFRP2, SH2D2A, SLC27A1, SNAP25, SNX32, SOS1, SOS2, SPCS1, SPINT1, ST6GALNAC5, STX18, STX1A, SUCLG2, SUV39H1, TARS1, TAS2R13, TBPL2, TFPI, TLN2, TLR2, TLR4, TNF, TP53, TYMP, UGT1A10, UGT2B7, UPF3B, UQCR10, UQCRC2, VIM, VIPR2, XPNPEP2, ZNF154

Column: 41467_2024_48953_MOESM6_ESM.xlsx-Table_S3-4-Unnamed_16
Genes (233): ACOT7, ACOX1, ADCY1, ADCY2, ADCY3, ADCY4, ADCY5, ADCY7, ADCY8, ADH1C, ADRB3, AGA, AHR, AKT1, AKT3, ALB, ALDH18A1, ALDH1A3, ALLC, ALPG, AMOTL2, AMY2A, AP2S1, APC, ARAF, ARPC5L, ASL, ATF2, ATF6B, ATM, ATP6V1G2, B4GALT2, BAX, BCL2, C8B, CA2, CA9, CALM1, CALM2, CALM3, CALML3, CALML4, CALML6, CASP3, CDC20, CHRM3, CHST10, CLDN2, CLPB, CLPS, CLTC, COL1A1, COL1A2, COL5A1, CREB3L1, CRPPA, CRTC2, CSF1, CSF3R, CXCL1, CXCL8, CYB5R5, CYCS, CYP1A1, CYP1A2, CYP2C8, CYP2C9, CYP3A4, CYP7A1, DEFB4A, DEGS1, DLD, DLL3, DNM2, DNM3, DOCK1, DPYS, EGFR, EHHADH, ENPP3, FAAP24, FAS, FBP1, FBXL3, FNTB, FOLH1, FOXO1, FZD10, GABRG2, GALNT12, GALT, GATM, GLA, GNAO1, GNG12, GNG2, GNG8, GOSR1, GPX6, GSTA1, GTF2H4, H4C9, HADHA, HBEGF, HLA-DQA2, HLA-DRA, HSD17B6, HSPA1A, HTR1B, IDO1, IDS, IFNG, IGH, IL27RA, IL4, IL5, IL6, IL6ST, ILK, ITGA2, ITGA9, KDR, L1CAM, LAPTM4B, LCLAT1, LDHAL6A, LEF1, LPCAT3, LRAT, LRTOMT, LTBR, MAD2L2, MAOA, MAP2K2, MAPK10, MAPK11, MARCKS, MAS1, MAT1A, MFNG, MGAM2, MS4A2, MSH3, MT1H, MTHFD2, MTMR3, MYL3, NCAM1, NEIL2, NFKBIA, NME7, NOTCH1, NPRL3, NRAS, NT5E, NUP98, ONECUT1, OR13J1, ORAI1, PABPC3, PAH, PAK2, PARD6G, PEX14, PFKP, PI4KA, PIGV, PIK3CA, PIK3CB, PIK3R1, PIK3R2, PLAAT3, PLCD4, PLEKHM2, PNLIPRP1, POLE4, POLR3F, POLR3H, PPIF, PPP1CB, PPP1R3E, PPP2R5E, PRDM6, PSMA1, PSMC1, PTPRM, RAB5B, RAB7A, RAF1, RARB, RB1, RBX1, RCHY1, RELA, RET, RFX5, RNF31, ROCK2, RPA4, RRAGD, SCNN1B, SCP2, SEC61A1, SEPHS2, SGMS2, SH3BP2, SHC2, SHMT2, SLC22A8, SNRPB, SOAT1, SOS1, SST, ST6GALNAC6, TAF1, TAP2, TBKBP1, TCIRG1, TLN1, TLR2, TNF, TP53, TRIP6, TRRAP, TUBAL3, TUBB1, UGT1A10, UGT2B28, UQCR11, UQCRC1, XRN1, XYLT1, ZNF273

Column: 41467_2024_48953_MOESM6_ESM.xlsx-Table_S3-4-Unnamed_17
Genes (240): A3GALT2, ABCG5, ACAT1, ACO2, ACOT4, ACSBG2, ACSM2B, ACTB, ACVR2A, ADCY1, ADCY2, ADCY3, ADCY4, ADCY5, ADCY7, ADCY8, ADCY9, ADH1B, AGTR1, AKT1, AKT2, AKT3, ALDH1B1, ALDH3A1, ALDOA, ALOX5, AMY2B, ANPEP, APC, APOA1, ARAF, ARHGEF6, ARPC5L, ATF2, ATF6B, ATM, ATP1A2, ATP6V0E1, BAX, BCAT2, BCL2, BHMT, BIVM-ERCC5, BMP15, CA14, CA4, CACNA2D3, CACNA2D4, CALM1, CALM2, CALM3, CALML4, CALML5, CALML6, CCDC6, CCND3, CCNH, CD40LG, CDK14, CERS1, CHPT1, CLCNKB, CLDN1, CLDN3, CLEC4M, CLNS1A, CLOCK, COL9A3, COX6A2, CPEB3, CPS1, CREB3L1, CREB3L4, CREB5, CSF2, CTRL, CYCS, CYP2D6, CYP2U1, CYP3A4, CYP7A1, DAG1, DGKD, DHFR2, DLL4, DNM3, ECHS1, EGFR, EPO, FECH, FGFR3, FLT3LG, FNTA, FXYD2, GADL1, GALM, GCDH, GLS2, GLUL, GNAO1, GNE, GNG4, GNPTAB, GPX8, GRIN3A, GRIN3B, GSK3B, GSTA1, GYPB, H4C11, H4C6, HAP1, HDDC3, HLA-DOA, HLA-DQB1, HLA-DRA, HLA-DRB3, HPD, HSPA1A, HYAL4, IFNG, IFNK, IFNL1, IL1B, IL1RAP, IL23A, IL6, IQGAP1, IRF3, ITGA11, ITGA8, ITPR3, IVD, KIR2DL5A, LAMC1, LDHAL6B, LEP, LRP6, MAN2B1, MAOB, MAP2K1, MAPK12, MAPK14, MASP1, MCM4, MMACHC, MRPS18C, MTHFD2L, MTMR4, MYH9, MYL12B, MYL5, MYL9, NCF1, NEIL1, NFKBIA, NNT, NPR1, NXF1, OPTN, PABPC4, PAK1, PARD6A, PARK7, PDHB, PEX16, PFKFB3, PFN3, PFN4, PIGU, PIK3CA, PIK3CB, PIK3R2, PIK3R3, PLA2G10, PLA2G4E, PLCB4, PLCD1, PLCD3, PLTP, PML, PNMT, POFUT2, POLD1, POLR3K, POMK, POP1, PPARGC1A, PPP1R3B, PPP2R1A, PRKAA2, PSMC1, PSTK, PYCARD, RAF1, RALA, RB1, RBCK1, RBPJL, RELA, RNF7, ROCK2, RPN1, RRAGC, RRM2B, SC5D, SEC61G, SELENOI, SERPINA5, SHMT1, SLC1A3, SLC1A6, SLC27A2, SLC27A5, SLC2A2, SLX4, SOS1, SOS2, SPOPL, SRSF3, ST6GALNAC1, STEAP2, STEAP3, STX17, TAF6L, TAP1, TAS2R14, TEK, TLR4, TLR5, TNF, TST, TUBB1, UGT1A10, UGT2B7, UQCRQ, VDAC3, XYLT2, YAP1, YARS2

Column: 41467_2024_48953_MOESM6_ESM.xlsx-Table_S3-4-Unnamed_18
Genes (240): ABAT, ABCA8, ABCG2, ACAT1, ACSBG1, ACSM6, ADA, ADCY1, ADCY2, ADCY3, ADCY4, ADCY5, ADCY6, ADCY7, ADCY9, ADH1A, ADH1C, ADSS1, AGPS, AGRP, AGT, AKR1B10, AKT1, AKT2, AKT3, ALAS2, ALDH2, ALDH3B2, ALOX5, APP, ATF6B, ATG16L2, ATP6V1G3, ATR, B4GALT3, BAMBI, BAX, BCAT1, BCL2A1, BCL2L11, BMP6, C3AR1, C4A, C8A, CACNA2D3, CALM2, CALM3, CALML3, CALML4, CALML5, CALML6, CCND1, CCND2, CD28, CD36, CD40, CD86, CDC23, CDH5, CDK7, CHRM3, CLDN2, CLTB, COL1A1, COL5A3, COL9A2, CREB3L1, CREB3L2, CRKL, CSF3, CSNK1G1, CTH, CXCL12, CXCL14, CYP1A1, CYP2C8, CYP3A5, DAO, DDC, DGKB, DGKE, DHCR7, DLD, DLL1, DLST, DNAH14, DPYD, DYNC1H1, EGFR, EHHADH, ENGASE, EOGT, EPAS1, FBP2, FH, FXYD2, FZD2, GABRB3, GALNT15, GDA, GFUS, GNAQ, GNG3, GNRH1, GPI, GRIN3B, GTF2H5, GUCA1A, H4C12, H4C7, H4C9, HACD2, HKDC1, HLA-DOB, HLA-DQA1, HLA-DQB1, HLA-DRA, HLA-DRB1, HNF4G, HOXB1, HPSE, HS6ST1, HSD17B8, HSPA1A, IDO2, IFNL3, IL23A, IL2RG, IL4, IRF3, IRF7, ITGA2B, ITPR3, IVNS1ABP, JMJD7-PLA2G4B, KRAS, LAP3, LAPTM4A, LARS1, LAT, LCP2, LEF1, LPAR6, LRP5, LY96, MAD2L1, MAD2L2, MAPK10, MAPK11, MAPK12, MCM5, MICA, MOGAT3, MPO, MRGPRD, MRPS18A, MSH3, MT1E, MTHFD1L, MYL12B, NAIP, NAMPT, NDUFC2-KCTD14, NLRP3, NOS1, NOTCH2, NRAS, NXF2, ODC1, OR2K2, ORAI1, PABPC1, PAK1, PCNA, PCYT1A, PDE3B, PDHB, PDSS2, PFN2, PIGP, PIK3CA, PIK3CB, PIK3R2, PKP2, PLA2G10, PLA2G4F, PLCD3, PLCH2, PLPP3, POLD2, POLR1H, POLR3G, PRKAA2, PRKCB, PSAT1, PSME2, PTPN6, PTPRJ, PYGB, RAB11FIP1, RAF1, RALB, RELA, RELB, RNF185, ROCK1, RPP21, RXYLT1, SBDS, SERPINE1, SGMS1, SHC3, SLC19A1, SLC26A4, SLC27A1, SLC4A1, SNAP23, SOS1, SPP1, SQSTM1, SRP54, SRSF4, SSBP1, SUCLG1, TAS2R16, TGFA, TNF, TOMM7, TP53, TPH2, TRPV5, TUBAL3, TUSC3, UBE2W, UGT1A10, UPF3A, UQCR11, USP1, VDAC2, WNT8B

Column: 41467_2024_48953_MOESM6_ESM.xlsx-Table_S3-4-Unnamed_19
Genes (238): AASDHPPT, ABCA9, ABCB4, ABCC1, ACACB, ACAT2, ACO1, ACSM5, ACTB, ADCY1, ADCY2, ADCY3, ADCY4, ADCY5, ADCY6, ADCY8, ADCY9, ADH1B, AGTR2, AGXT2, AKT1, AKT2, AKT3, ALAS1, ALDH3B1, ALDH9A1, ALOX15, ARAF, ATF2, ATG16L1, ATP1A1, ATP1A4, ATP6V0B, AURKA, B4GALT4, CA2, CALM1, CALM2, CALM3, CALML3, CALML4, CALML6, CASP3, CCND1, CCND3, CD28, CD4, CD40, CD86, CDH4, CERS2, CLDN1, CLTA, CNTF, COL3A1, COMT, COX6A1, COX6A2, COX8A, CREB3L2, CREB3L4, CRKL, CSNK1G3, CXCL8, CYBB, CYCS, CYP1A2, CYP3A5, CYP3A7, DCP1B, DCTN6, DES, DGKA, DGKD, DHTKD1, DSG2, E2F1, EGFR, EHHADH, ELK1, ENPP1, EPHA2, ERCC2, ERP29, F2RL1, FCGR2A, FDFT1, FEN1, FPR2, FRAT1, FTL, FXYD2, FZD1, FZD10, GALNT14, GALT, GBE1, GLO1, GLP1R, GLS, GLS2, GNG2, GNG5, GNG7, GNGT1, GOSR2, GRIA2, GRID2, GSK3B, GSTA5, GUSB, GYPA, H4C11, H4C4, HACD1, HARS1, HES1, HLA-DOA, HLA-DPB1, HLA-DQA2, HLA-DQB1, HLA-DRA, HS6ST2, HSD17B1, HSPB1, HTR1A, IFNA13, IFNG, IFNL2, IL27RA, IL6, IL7R, ILK, INS, IRF8, IRS1, ITGA9, ITPR2, KNG1, KYAT3, LAMP2, LARGE2, LCT, LDLR, LEP, LPCAT4, MAD2L2, MAML3, MAOA, MAOB, MAP3K7, MAPK12, MCM6, MDH1, MICB, MOGAT2, MPO, MRE11, MTHFD1, MYL4, NAGS, NCF1, NDUFB11, NFKBIA, NFKBIE, NRAS, NT5C1B, NXF3, OGT, OR1I1, OTUD5, PCYT1B, PDE3A, PDHB, PEX5L, PFKFB2, PFN3, PIGO, PIK3C3, PIK3CA, PIK3R2, PIK3R3, PLA2G1B, PLCB2, PLCD4, PLXNB3, POLR2A, POLR3H, POP1, PPP1R3A, PPP2R5D, PRCC, PRKAA1, PRKAA2, PRKAB1, PRKAG2, PSME3, RAB11FIP2, RAB7B, RAF1, RB1, RBX1, RCE1, RELA, RGMB, ROR2, RPA4, RPEL1, RPN2, RPP25, RPSA, SARDH, SEC61B, SERPINE1, SGK1, SLC1A2, SLC27A4, SMAD3, SMARCB1, SMS, SNRNP27, SOS2, SRM, STAT6, STEAP1, TKT, TLR4, TLR5, TNF, TP53, TPH1, TUBA3C, TUBA3E, TUBB1, TYRP1, UBOX5, UGT1A6, ZNF274

Column: 41467_2024_48953_MOESM6_ESM.xlsx-Table_S3-4-Unnamed_20
Genes (234): ABCA1, ABCA10, ABCG5, ACACA, ACAT1, ACOX3, ACTB, ADCY1, ADCY2, ADCY3, ADCY4, ADCY5, ADCY7, ADCY8, ADCY9, ADH1A, AGTR1, AGTR2, AGXT2, AKR1B1, AKT1, AKT2, AKT3, ALOX12B, AMD1, AQP7, ARAF, ARPC1A, ASAH1, ASPA, ATF2, ATF6B, ATP1A3, ATP6V0A4, ATP6V0D1, ATP6V0E2, B4GALT1, BCAT2, BLM, BMAL1, BMP5, C8B, C8G, CALM1, CALM2, CALM3, CALML3, CALML5, CALML6, CARNS1, CCL11, CCND1, CD28, CD40LG, CD80, CDH3, CLDN1, CNOT9, COL7A1, COL9A1, COLGALT1, COMT, CREB3L1, CREB3L2, CREB3L3, CREBBP, CRKL, CSF2, CSF3, CSNK1G2, CTH, CUL1, CXCL8, CYP26B1, CYP2E1, DCLRE1C, DCTPP1, DDB2, DGKB, DOCK2, ECHS1, EI24, EIF1B, ELMO1, ERCC3, FKTN, FOXO3, FPR1, FRAT1, FRAT2, FUT8, FZR1, GABRB2, GABRB3, GALNT17, GART, GCDH, GFUS, GNAQ, GNG13, GNG2, GPI, GRK1, GSTA4, H2AC8, H4C12, HDAC1, HHEX, HK1, HLA-DOA, HLA-DPB1, HLA-DQB1, HLA-DRA, HLA-DRB5, HPGDS, HS2ST1, HSD17B12, HSD17B2, HSD17B4, HSPA1B, IARS2, IFNA13, IFNA14, IFNG, IGF1, IL23A, IL6, IRF7, IRS1, IRS2, ITGA10, ITGA6, ITGA7, ITPR2, JAM2, KLRD1, LAMP1, LCT, LEF1, LRP2, MAOB, MAP2K1, MAP2K4, MAP3K7, MAP3K8, MAPK12, MAPKAPK2, MCEE, MDM2, MPG, MPO, MS4A2, MSH6, MYC, MYL12B, MYL2, NDUFB10, NDUFV3, NGFR, NHP2, NKD1, NLRX1, NMRK2, NOS2, NRAS, OGDH, OR10AC1, PARD6B, PCYT1A, PDE7B, PDSS1, PFKFB4, PFKP, PFN1, PIGQ, PIK3R3, PLA2G10, PLA2G3, PLA2G4E, PLCD4, PLOD3, PLPP2, PLXNB2, PMS2, POLD3, POLR2B, PPP2R5A, PPP3CA, PREB, PRKAA1, PRKAB2, PRKCG, PSMC1, PSMD7, RAB5C, RAF1, RB1, RELA, ROCK1, ROCK2, ROR1, RXRA, SCT, SERPINE1, SHC3, SHC4, SLC19A2, SLC1A5, SLC1A6, SLC1A7, SLC25A10, SLC26A6, SMARCB1, SNRPF, SOS1, SRPRB, SSBP1, STEAP3, STX12, STX19, TLR9, TNF, TP53, TPH2, TREH, TUBA3D, UBE2L6, UBE2Z, UGT1A10, UGT1A5, UGT2B28, ULK2, UQCRC2, WNT8A

Column: 41467_2024_48953_MOESM6_ESM.xlsx-Table_S3-4-Unnamed_21
Genes (237): ABAT, ABCB1, ABCB10, ACADVL, ACAT2, ACTB, ADCY1, ADCY2, ADCY3, ADCY4, ADCY5, ADCY6, ADCY7, ADCY8, ADCY9, ADH1C, AGT, AGTR1, AHR, AKT1, AKT2, AKT3, ALDH9A1, ALOX12, ALOX5, AMY2A, ARHGAP35, ATF1, ATF2, ATF6B, ATP1A2, ATP1A4, ATP6AP1, ATP6V1E2, ATRIP, AWAT2, B4GALT6, BCL2, BMP4, C4B, CACNA1A, CALM1, CALM3, CALML3, CALML4, CALML5, CALML6, CARNMT1, CBLB, CCND1, CCND2, CD22, CD40, CD40LG, CD82, CD8B, CDH1, CDH2, CHDH, CMAS, CNDP1, COL9A2, COLGALT2, CPOX, CREB3L1, CREB3L2, CREB3L3, CTBP2, CUL4B, CXCL8, CYP2D7, CYP3A4, CYP3A7, DCAF1, DCP1A, DCTN2, DGKB, DHH, DLL3, DNA2, DNAH12, E2F2, ECHS1, EGFR, ELMO2, FH, FHIT, FOXO1, FPR3, FZD4, GABRB1, GALNT16, GALT, GCLM, GCSH, GDPD1, GNAS, GNG4, GNG8, GPAA1, GPHN, GRAP2, GRIA3, GRK7, GTF2I, H2AC12, H4C4, HK3, HLA-DOB, HLA-DPB1, HLA-DQA1, HLA-DQB1, HLA-DRA, HLA-DRB4, HLA-DRB5, HNF4A, HNRNPC, HS6ST3, HSD17B12, HSPA1B, HTR2C, IFNG, IL17RA, IL21R, IL2RG, ITGA6, ITGA8, ITPR2, KCND2, KEAP1, KLRD1, KYAT3, LAMP3, LRP1, LTA, MAML3, MAOA, MAP2K4, MAPK10, MGAT5B, MOGAT1, MPI, MSH6, MT1F, MVB12B, MVD, MYL10, MYL2, MYL3, NIT2, NOD1, NRAS, NT5C, OGG1, OR6S1, OTC, PARD6G, PCK2, PCYT2, PDE7A, PDHB, PEX5, PFKP, PI4K2B, PIK3CB, PIK3R2, PLA2G1B, PLA2G4C, PLA2G5, PLPP3, PLXNB1, POLR2C, POLR3K, PPP1CC, PPP3CA, PRDM2, PRDM4, PRKAA1, PRKAA2, PRKAG3, PRKCA, PRKCG, PRKN, PSMD8, PSME1, PYGL, RAB1A, RAF1, RALA, RAN, RB1, RELA, RET, ROCK2, RPP25, RRM2B, RXRA, RXRB, SCARB1, SCNN1A, SEC24D, SEC63, SHC1, SHC4, SLC12A7, SLC1A7, SLC25A31, SMAD2, SORT1, SOS1, SRRM1, ST3GAL3, ST6GALNAC3, STIP1, STX10, SYCP3, TAS2R19, TBPL1, TGFA, THOP1, TLR4, TNF, TNFRSF11A, TP53, TPH1, TYMP, UBE2L3, UBE2S, UCP1, UGT2A3, UGT2B28, ULK1, UPRT, UQCR10, UQCRC1, WNT6, YARS1

Column: 41467_2024_48953_MOESM6_ESM.xlsx-Table_S3-4-Unnamed_22
Genes (231): ABCA12, ABRAXAS1, ACACB, ACAT2, ACOX2, ACTB, ADCY1, ADCY2, ADCY3, ADCY4, ADCY5, ADCY6, ADCY7, ADCY8, ADCY9, ADH1B, AIRE, AKR1B1, AKT1, AKT2, AKT3, ALDH9A1, ALOX15, AMOT, AMY2B, AP2S1, AP3M1, ARAF, ASPNAT, ATF2, ATF6B, ATP1A1, ATP1A3, ATP6V1F, B4GALT1, B4GALT2, BAX, BCAT1, BCAT2, BDKRB1, C4A, C8G, CALM1, CALML3, CALML5, CALML6, CALR, CAPN1, CCNT2, CD8A, CDH1, CDKN1A, CERS3, CHEK1, CHRNA4, CITED2, CLTCL1, CNDP1, CNDP2, COL9A1, COMP, COX8C, CRPPA, CTSG, CXADR, CXCL8, CYP1B1, CYP2D6, CYP3A5, DCTN5, DDC, DEFB1, DES, DGKA, DLL4, DLST, DRD1, DSC2, E2F3, ECI1, EHHADH, ELMO3, EPHA2, EPRS1, EPX, ERBB2, ERCC1, EXTL1, FAAP100, FLT3LG, FOXG1, FOXO3, GABRB3, GCNT1, GLS, GNG2, GNG3, GNG4, GSK3B, GSTA3, GYPC, H4C5, H6PD, HACD4, HK2, HLA-DPB1, HLA-DQB1, HLA-DRB3, HLA-DRB4, HMGB1, HPGDS, HSD11B2, HYI, IFNA13, IFNA14, IFNA16, IL6, ITGA11, ITGA7, ITPR1, ITPR3, JAM3, JMJD7-PLA2G4B, KIF5A, LAT, LDHC, LDLR, LEF1, LRP6, MAML2, MAN1A2, MAOA, MAP2K2, MAP3K14, MAP3K7, MCM7, MPHOSPH6, MPI, MPL, MT-CYB, MUC2, MYC, MYL4, NDUFB10, NDUFC2-KCTD14, NDUFV2, NEDD4L, NFKB1, NKX2-2, NLRX1, NMRK1, NOD2, NOL6, NRAS, OR5M11, OSBPL5, PCK1, PCYOX1, PFN4, PGAM4, PIGX, PIK3CA, PIK3R2, PIP4K2A, PLA2G4D, PLA2G4E, PLA2G4F, PLA2G6, PLAA, PLCB2, PLCD3, PLOD2, PLPP2, POLR1F, PPP1CC, PPP3CB, PRKAA1, PRKCA, PRUNE1, PSMD11, PSMD6, PTS, PYGM, RAF1, RALB, RAN, RB1, RBL1, RDH12, RELA, RHO, ROCK1, RORB, RPE, RPL26, RXRA, RXRB, SCNN1G, SEC11C, SERPINE1, SHC1, SHC2, SLC19A3, SLC2A2, SLC46A1, SOS1, SQSTM1, SRSF5, SSBP1, ST3GAL3, TAF9, TBX21, TEK, TLR4, TLR5, TNF, TNFRSF11A, TP53, TRADD, TUBAL3, TUBB8, UBE2U, UCP1, UGT1A4, UMPS, USE1, VIP, WDR33, WNT10B, WNT11, XCR1

Column: 41467_2024_48953_MOESM6_ESM.xlsx-Table_S3-4-Unnamed_23
Genes (227): ABCA2, ABCB11, ACACA, ADCY1, ADCY2, ADCY3, ADCY4, ADCY5, ADCY6, ADCY7, ADCY8, ADCY9, ADH1B, ADH1C, ADRB1, AFMID, AGPAT1, AGTR2, AGXT, AKT1, AKT2, AKT3, ALOX5, AP2S1, APOB, AQP9, ARAF, ARPC1A, ASPA, ATP1A4, ATP6V0D1, ATP6V1E2, AURKA, B4GALT2, BCL2A1, BDKRB2, BTG4, C4A, C4B, CACNA1C, CALM1, CALM2, CALML3, CALML4, CALML6, CAPN2, CASP9, CCND1, CD247, CD81, CDA, CDC16, CDH5, CGAS, CHRNA7, CLDN3, CNDP2, COL22A1, COL9A3, COX6A1, CREB3L1, CREB3L4, CTNNB1, CUL4A, CXCL16, CYCS, CYP1B1, CYP27A1, DBI, DCTN4, DDX3X, DLD, DNAH11, DOCK1, DRD2, E2F1, ECHS1, EGFR, EIF4E1B, EXTL3, FABP1, FANCI, FAU, FBL, FOXO1, FOXO3, FOXO6, FPGS, FRAT2, GABRB2, GALNT18, GCLM, GNAL, GNAT1, GNG2, GNG3, GNG5, GNG7, GORAB, GSTA2, GSTT2B, H4C6, HACD3, HCCS, HDAC2, HES1, HEXA, HK1, HLA-DMB, HLA-DOA, HLA-DRA, HLA-DRB1, HLA-DRB3, HLA-DRB4, HLA-DRB5, HMGCL, HMGCLL1, HSPA1B, IFNA14, IFNA17, IFNG, IL1RAP, IL2RG, ITGA10, ITPR2, ITPR3, JUND, KDR, KHK, L3HYPDH, LARGE1, LDHC, LDLR, LEF1, LRP2, LRP5, MAML1, MAN1A1, MAOB, MAP2K2, MAP2K4, MAP3K7, MCEE, MPZ, MUS81, MVB12A, MYH6, MYL3, MYL9, NAPRT, NCF1, NDUFV1, NLRX1, NRAS, OR5M10, PAFAH1B1, PAK4, PCYT1B, PDHB, PI4K2A, PIGW, PIK3R3, PIP4K2B, PLA2G3, PLA2G4A, PLA2G4C, PLA2G4F, PLB1, PLCB3, PLPP1, PMS2, POLR2D, PPIH, PPP1CA, PPP1CC, PPP3CA, PPP3CC, PRCC, PRKAA2, PRKACG, PRPS2, PSMD13, PTTG2, PXMP2, RAB1B, RAB7A, RALA, RB1, RDH11, RELA, RELB, REN, RNASEH2A, ROCK1, ROCK2, RORC, SCNN1B, SCT, SEC62, SHC2, SHC3, SHH, SLC2A2, SLC38A3, SLC9A1, SOS1, STAT6, STS, STX11, SULT2A1, TAF4B, TFRC, TJP2, TLR4, TNF, TNFRSF13C, TNFSF18, TUBA3E, TUBB8, UGP2, UGT1A3, UNG, UQCR10, UQCR11, WASF1, WNT10A, ZFYVE16

Column: 41467_2024_48953_MOESM6_ESM.xlsx-Table_S3-4-Unnamed_24
Genes (224): AACS, ABCC10, ACAA1, ACADM, ACAT2, ADAR, ADCY2, ADCY3, ADCY4, ADCY5, ADCY6, ADCY7, ADCY8, ADCY9, ADH1A, ADH1B, ADIPOR1, AGPAT2, AGTR1, AGXT2, AKR1B1, AKT1, AKT2, AKT3, ALG9, ALOX15, ANTXR2, AOX1, ARAF, ARPC1B, ARSA, ATP1A3, ATP1A4, ATP6V1C1, ATP6V1G1, BCAT1, BCL2L13, BRCC3, C4B, C5, CACNA1B, CALML3, CALML4, CALML5, CALML6, CAPN1, CASP9, CCND1, CD86, CDC26, CHEK1, CHRM3, COL9A3, COX6A2, COX8A, CREB3L1, CREB3L2, CREB3L3, CREB3L4, CRKL, CSF2, CTBP1, CXCL8, CYP7A1, DCTN1, DDB1, DNAH17, DVL1, E2F2, EGFR, EXTL2, FANCL, FCGR2C, FGA, FOXO1, FZD10, FZD3, GABRB1, GAL3ST1, GALNT11, GBA3, GCNT2, GLS2, GLUL, GNAT2, GNG2, GNG7, GNG8, GSK3B, GSTA1, GSTK1, GZMB, H2AC11, HBB, HHIP, HIBADH, HK1, HLA-C, HLA-DPA1, HLA-DQB1, HLA-DRB1, HLA-DRB3, HPGDS, HSD17B1, IDO1, IL18R1, IL6, INSR, ITGA2B, ITGA6, ITGA9, ITPR1, ITPR2, ITPR3, JAM2, KCNK5, KIR2DS1, LDHB, LRP6, MAD2L2, MAOA, MAP2K1, MAP2K2, MAP2K3, MAP3K7, MAP3K8, MCM2, MNX1, MRE11, MTMR1, MTMR3, MYC, MYD88, MYH7, MYL10, NCEH1, NDUFV3, NFKBIE, NGEF, NRAS, NTPCR, NUP205, NXF1, OGDHL, PAK3, PARD6A, PEX7, PFN3, PIGZ, PIK3CD, PIK3R1, PIK3R3, PIP4K2C, PLA2G4B, PLA2G4D, PLA2G4E, PLA2G5, PLCB1, PLPP3, PNLIP, POLD4, POLR2E, PPOX, PPP1CB, PPP1CC, PPP1R3B, PRKAA1, PRKAA2, PRKAG1, PRKN, PRL, PRSS2, PSMD12, PSMD3, PTGDS, PTPA, RAB11FIP3, RAF1, RCHY1, RDH10, RELA, ROCK2, RPEL1, RPL28, RXRB, RXRG, S100A7, S1PR2, SCP2, SHC2, SHC4, SLC18A1, SLC5A1, SMOX, SNRPD3, SNRPG, SOS2, SP1, SPR, SRC, STAT5B, STK4, STX7, TAT, TBPL2, TGFA, THEM4, TJP1, TLR4, TNF, TNFRSF13B, TNFSF15, TP53, TRADD, TUBA3C, TUBA3E, TUBB6, TYMP, UBE2O, UGT1A6, UGT2A2, UXS1, ZCCHC7, ZNF268

Column: 41467_2024_48953_MOESM6_ESM.xlsx-Table_S3-4-Unnamed_25
Genes (225): ABCB11, ABCG1, ACAA1, ACAT1, ACOX1, ACTB, ADCY1, ADCY2, ADCY3, ADCY4, ADCY5, ADCY6, ADCY7, ADCY8, ADCY9, ADH1A, ADIPOR2, ADORA3, ADRB1, ADRB2, AGRN, AGXT, AKT1, AKT2, AKT3, ALAD, ALDH1B1, AOX1, ARAF, ARPC1B, ARPC5L, ARSB, ASAH2, ASMT, ATF6B, ATP1A2, ATP1A3, ATP1A4, ATP6V0A1, ATP6V0C, ATP6V1E2, BBC3, BCAR1, BMP2, BRCA1, BTG3, C6, CACNA1E, CALM1, CALM2, CALM3, CALML3, CALML4, CALML5, CALML6, CAPN2, CASP12, CBR3, CCL28, CCND1, CD28, CD40, CD86, CDK7, CDKN1A, CHRM1, CLDN2, COX7A2L, COX7C, CR1, CREB3L3, CREB3L4, CRKL, CUL3, CYBA, CYFIP2, CYP2D7, CYP3A4, CYP4A22, DEFB4B, DLAT, DNMT1, DTYMK, DVL2, E2F1, E2F2, EGFR, ENPP3, EPHA1, FADS2, FCER1A, FCGR3A, FOXO3, FOXO4, FUT8, FZD6, GALNT10, GATB, GNG2, GNG4, GNG5, GNG7, GPT, GRIA1, GYS1, H2AC4, H4C7, HAO2, HEXB, HK1, HK3, HLA-A, HLA-C, HLA-DOB, HLA-DRB1, HLA-DRB5, HPGD, HSD17B2, IFITM1, IFNA13, IFNA16, IL27RA, IL2RG, IL7R, INPPL1, ITGA8, JAM2, KCNK5, KCNQ1, KIR2DL1, LAMC1, LAT, LCLAT1, LDHA, LDHD, LHCGR, LMNA, LRP5, MAGOHB, MAML1, MAP2K3, MAP3K5, MAP3K8, MCM3, MLH1, MTMR2, MTMR4, MYB, MYL2, NAT1, NCKAP1L, NDUFV2, NHLRC1, NKX6-1, NOS3, NPAS2, NRAS, NSD1, NXF2, ODC1, OR10D3, OXCT1, PAFAH1B3, PARD6G, PCBD2, PCBP1, PDE6B, PFKFB3, PIGY, PIK3CD, PIK3R1, PIK3R2, PIK3R3, PLA2G4A, PLA2G4C, PLA2G4F, PLA2G6, PLCB1, PLCE1, PLPP1, POLB, POLR2F, POMP, PPARGC1A, PRKAA1, PRKCB, PRKCG, PRPS1, PRSS1, PRSS3, PTH, PTPN6, PYCARD, RAB11FIP4, RAB7A, RAB7B, RELA, RHOT1, RPL22L1, RXRA, SAR1A, SHC1, SLC18A2, SMARCAD1, SNRPD1, SRSF6, ST6GAL2, TAF8, TANK, TAS2R60, TGFA, THEM5, TNF, TNFAIP3, TP53, TSLP, TUBA3D, TUBB6, UGT1A5, UGT1A9, UQCR11, VIPR2, VTI1B, WASF2, ZNF267
